Source: Rummagene, which extracts columns of genes from supplementary tables. Genes are given as human symbols even where the study used another organism, and not in the table's order.

Genes (8): KCNC4 KCNB1 KCNK6 KCNJ13 KCNH1 KCNJ14 KCNK2 KCNN2
Column: srep18110.nxml--Gene
Caption: RT-PCR was performed. The transcript of each ion channel was amplified using gene-specific primers (**Table 2**)  Primer information for RT-PCR of K+ channelsKCNB1KCNC4KCNH1KCNN2KCNJ13KCNJ14KCNK2KCNK6

Paper: PMC4677336
